Paper: PMC10250589
Source: Rummagene, which extracts columns of genes from supplementary tables. Genes are given as human symbols even where the study used another organism, and not in the table's order.

Column: Table1.xlsx-SuppTable_1A-Unnamed_1
Caption: Click here for additional data file
Genes (132): HNRNPA2B1 SACS SARM1 POLG TPP1 GLE1 ABCB7 ATM MATR3 WFS1 LAMA1 COQ8A ANG PHYH TSFM TNIP1 ATP2B3 HNRNPA1 APTX SPAST CLCN2 CLN5 SLC9A1 TTC19 TRPV4 POLR3A DNMT1 CP ATP8A2 PTF1A BSCL2 RNF216 ABHD12 ASAH1 TREM2 MOBP TUBA4A CAPN14 GARS1 ACO2 NEFH ALS2 VWA3B FLVCR1 DCTN1 KCNJ10 TXN2 SMN1 FUS CHCHD10 TAF15 CRYM CCNF CYLD SYT14 SLC25A46 SYNE1 PNPLA6 REEP1 MAPT STUB1 TUBB4A TTPA FGF12 TDP1 NIPA1 GOSR2 PFN1 ANO10 SIL1 UBQLN2 TIA1 ATXN2 PNKP FMR1 TBK1 UBA5 IGHMBP2 SPG7 SLC52A2 ERBB4 CWF19L1 ELP3 GPX3 SCFD1 HNRNPA3 PRPH GLT8D1 GRN GRM1 EPHA4 SMN2 DDX20 GGNBP2 VLDLR EWSR1 SOD1 SNX14 DNAJC7 ATCAY ATG5 GRID2 ATP1A3 WDR73 SQSTM1 VAPB DAO TARDBP SIGMAR1 OPTN VCP DDHD2 DPP6 KIF5A LYST ANXA11 SPTBN2 WWOX PMPCA RUBCN C9orf72 SETX CYP27A1 POLR3B UNC13A NEK1 SPG11 APEX1 CHMP2B FIG4 MRE11 SS18L1
